Source: Rummagene, which extracts columns of genes from supplementary tables. Genes are given as human symbols even where the study used another organism, and not in the table's order.

Genes (1503): A4GALT, ABAT, ABCA12, ABCA3, ABCC5, ABCD1, ABCG1, ABHD17B, ABHD2, ABHD4, ABLIM3, ABTB1, ABTB2, ACAD11, ACAT2, ACBD4, ACE, ACHE, ACKR3, ACSS1, ACSS3, ADAM22, ADAMTSL3, ADAMTSL5, ADCY1, ADCY6, ADCY9, ADD3, ADGRB2, ADGRL2, ADORA1, ADRA2A, ADRA2C, AEN, AFAP1L2, AFF1, AFF2, AFF3, AGAP2, AGFG2, AGR2, AHNAK, AHRR, AKAP1, AKAP12, AKAP5, AKR1C2, ALAD, ALDH3B1, ALDH3B2, ALDH4A1, ALDOC, ALS2CL, AMD1, AMFR, AMIGO2, AMMECR1, AMOT, AMZ1, ANK1, ANK3, ANKH, ANKRD34A, ANKRD34B, ANKRD50, ANKRD6, ANKS1B, ANLN, ANXA9, AP1B1, AQP3, ARAP2, ARC, AREG, ARHGAP11A, ARHGAP18, ARHGAP26, ARHGAP32, ARHGAP33, ARHGAP8, ARHGEF10L, ARHGEF18, ARHGEF26, ARHGEF28, ARHGEF3, ARHGEF37, ARHGEF39, ARHGEF6, ARID3A, ARID5B, ARL3, ARL4A, ARMCX2, ARMCX3, ARMCX6, ARRDC3, ASAP3, ASB13, ASCL1, ASF1B, ASIC1, ASNS, ASPM, ATAD2, ATAD5, ATOSA, ATOSB, ATP11A, ATP2C2, ATP6V1C2, ATP8A1, ATRIP, AUNIP, AURKA, AURKB, AXIN1, B3GALNT1, B3GNT3, B4GALNT3, B4GALT1, BAHCC1, BAK1, BARX2, BATF, BAZ2B, BBC3, BCAR3, BCAS1, BCL3, BCL9L, BCR, BIRC5, BLVRB, BMF, BORA, BORCS6, BRCA1, BRCA2, BRIP1, BST2, BTG1, BTG2, BTG3, BUB1, BUB1B, C11orf24, C14orf132, C18orf54, C1QTNF6, C1orf115, C1orf226, C2orf15, C3, C4orf46, C5AR2, C5orf34, C6orf132, C6orf141, CA12, CA2, CA4, CA5B, CA8, CAB39L, CABLES2, CACFD1, CACNA1D, CACNA1I, CACNA2D2, CALB2, CALCR, CALHM2, CALM1, CAMK1D, CAMK2B, CAMK2N1, CAPN2, CAPN5, CARD10, CASP7, CASP9, CASTOR1, CASZ1, CAV1, CAV2, CBARP, CBFA2T3, CBX6, CBX7, CCDC150, CCDC159, CCDC170, CCDC28A, CCDC34, CCDC69, CCDC74A, CCDC74B, CCDC85C, CCDC86, CCDC88C, CCN1, CCN5, CCNA2, CCNB1, CCNB2, CCND1, CCNE2, CCNG2, CCNJL, CCNYL1, CD24, CD44, CD55, CD82, CDC20, CDC25A, CDC25C, CDC42EP1, CDC42EP4, CDC45, CDC6, CDC7, CDCA2, CDCA3, CDCA5, CDCA7, CDCA7L, CDCA8, CDH18, CDH3, CDK1, CDK18, CDK6, CDKN1A, CDKN2B, CDKN2C, CDKN3, CDON, CDV3, CDYL2, CEBPB, CECR2, CELSR2, CENPA, CENPE, CENPF, CENPI, CENPK, CENPM, CENPN, CENPO, CENPU, CENPW, CEP128, CEP135, CEP55, CEP85, CERK, CFAP206, CGAS, CGN, CGNL1, CHAF1A, CHAF1B, CHD6, CHD9, CHDH, CHEK1, CHEK2, CHPF, CHPT1, CHRNA5, CHST10, CHST11, CHST8, CHSY1, CILP2, CISH, CIT, CKAP2L, CKLF, CKMT1B, CKS1B, CKS2, CLDN9, CLMB, CLMN, CLN3, CLSPN, CLSTN3, CLU, CMYA5, CNKSR3, CNTRL, COBLL1, COCH, COL12A1, COL18A1, COL1A1, COL21A1, COL23A1, COL27A1, COL4A5, COL9A2, COMT, COPS9, CORO2A, CPAMD8, CPEB2, CPEB4, CPLANE1, CRABP2, CRACDL, CRACR2A, CREBRF, CRELD2, CRISPLD2, CSGALNACT2, CSK, CSPG4, CSPG5, CSRNP1, CSTA, CTNNAL1, CTNND2, CTR9, CTSD, CTSH, CTSL, CTTNBP2NL, CUEDC1, CXCL12, CXCL14, CXXC5, CYFIP2, CYP1A1, CYP1B1, CYP26B1, CYP4B1, CYP4F11, CYP4F22, DACH1, DAPK2, DBF4, DBF4B, DBP, DCLK1, DCPH1, DDAH1, DDHD1, DDIAS, DDIT4, DDX10, DDX21, DDX60, DDX60L, DEDD2, DEGS2, DENND1C, DENND3, DENND5B, DEPDC1, DEPDC1B, DEPTOR, DGAT2, DGKZ, DHCR7, DHFR, DHRS2, DIAPH3, DIRAS1, DISP1, DISP3, DIXDC1, DKK1, DLG5, DLGAP5, DLL1, DLX3, DMRTA1, DNAAF9, DNAJB9, DNAJC6, DOCK10, DOK4, DOK7, DONSON, DOP1B, DPM2, DPYSL2, DPYSL4, DRAM1, DSCC1, DSN1, DTL, DTX3L, DTX4, DUSP16, DUSP2, DUSP5, DYNLT3, DYRK1B, E2F1, E2F2, E2F6, E2F7, E2F8, ECE1, EEIG1, EEIG2, EEPD1, EFEMP1, EFNA1, EGLN3, EGR1, EGR3, EHD1, EHD2, ELF1, ELF3, ELFN1, ELFN2, ELOVL2, ELOVL5, EME1, EN2, ENC1, ENDOD1, ENPP1, ENPP5, ENTPD7, ENTREP1, EPAS1, EPB41L4A, EPB41L5, EPHA2, EPHA4, EPHX2, EPN3, EPOR, ERBB2, ERBB3, ERBB4, ERCC6L, ERN1, ESCO2, ESPL1, ESR1, ETS2, EXO1, EXPH5, EZR, FA2H, FAAH2, FABP5, FADS1, FAM107B, FAM110A, FAM110B, FAM111B, FAM171B, FAM20C, FAM222A, FAM43A, FAM53B, FAM78A, FANCB, FANCD2, FANCE, FARP1, FBF1, FCMR, FDFT1, FDPS, FEN1, FERMT1, FGD1, FGFRL1, FHDC1, FHIP2A, FHL1, FHL2, FICD, FILIP1L, FIRRM, FJX1, FKBP4, FLNB, FLVCR2, FMN1, FMNL1, FN3K, FNIP2, FOS, FOSL2, FOXC1, FOXK1, FOXM1, FOXO4, FOXP2, FRAT1, FRAT2, FRMD4A, FRMD5, FRMD6, FRMD8, FSTL4, FURIN, FUT4, FUT9, FZD2, FZD7, FZD8, GAB1, GAB2, GABBR1, GADD45B, GALNT10, GALNT4, GAS2L3, GATA2, GATA3, GATA6, GCOM1, GDPD3, GEM, GGA2, GHR, GINS1, GINS2, GINS3, GINS4, GJB3, GLA, GLIS2, GMNN, GNA14, GNB4, GNG4, GOLPH3L, GOLT1A, GPC1, GPER1, GPHRB, GPR139, GPR160, GPR37L1, GPR68, GPRC5A, GPRIN1, GPSM2, GRAMD1A, GRAMD2B, GRB14, GRB7, GREB1, GRHL2, GRHL3, GRIK3, GRM4, GSN, GTF2IRD1, GTF2IRD2B, GTSE1, GYG2, H2AC18, H2AC6, H2AX, H2BC18, H2BC21, H2BC5, H3C10, H3C6, H4C8, HAP1, HASPIN, HAUS1, HBP1, HCAR1, HCK, HDAC11, HDAC5, HECW2, HEG1, HELLS, HELZ2, HES1, HES6, HID1, HIF1A, HILPDA, HIPK2, HIVEP3, HJURP, HLA-DRB1, HLA-DRB5, HMCN1, HMGB2, HMGCS1, HMMR, HOXC13, HPDL, HR, HS6ST1, HS6ST3, HSD11B2, HSPA2, HSPA5, HSPA8, HSPB1, HSPB8, HSPG2, HYLS1, ICAM5, ICOSLG, ID1, ID2, ID3, IDI1, IER5L, IFFO2, IFI27, IFIH1, IFIT1, IFNAR2, IGDCC3, IGFBP4, IGSF1, IGSF9, IL17RB, IL17RE, IL1R1, IL1RAP, IL20, IL4R, IL6ST, ILDR1, INAVA, ING4, INHBB, INKA2, INPP5A, INPP5F, INPP5J, INSIG1, INSYN1, INTS7, IQGAP3, IRF6, IRF9, IRX3, IRX5, ISG20, ISYNA1, ITGA5, ITGA6, ITGB4, ITPK1, ITPKB, ITPRIPL2, JAK1, JAK2, JARID2, KALRN, KAT2B, KAZALD1, KAZN, KBTBD6, KCNC3, KCNF1, KCNJ11, KCNJ3, KCNK15, KCNK5, KCNK6, KCNS3, KCTD21, KCTD5, KCTD6, KDM4B, KDM6B, KDM7A, KHK, KIAA0040, KIAA0232, KIAA0513, KIAA1217, KIF11, KIF12, KIF13B, KIF14, KIF15, KIF18A, KIF18B, KIF1A, KIF20A, KIF23, KIF24, KIF2C, KIF3C, KIF4A, KIFC1, KIFC3, KITLG, KLF10, KLF16, KLF4, KLF6, KLF9, KLHL21, KLHL24, KMT5C, KNDC1, KNL1, KNSTRN, KPNA2, KRT13, KRT15, KRT17, KSR1, KSR2, KYNU, L1CAM, LAMA3, LAMB1, LAPTM4A, LARGE2, LBR, LDLR, LDLRAD4, LFNG, LHFPL2, LIMA1, LINGO1, LMX1B, LNX1, LONRF2, LOXL1, LPCAT4, LRG1, LRIG1, LRIG3, LRP1, LRP2, LRP4, LRP8, LRRC15, LRRC20, LRRC75B, LRRFIP2, LRRN2, LURAP1L, LYN, LYPD1, LYPD3, LYPD6, MAFB, MAMLD1, MAN1A1, MAN1C1, MANEAL, MAOA, MAOB, MAP1B, MAP3K12, MAP3K14, MAP3K8, MAP6D1, MAPKAPK2, MARCKSL1, MARS2, MASTL, MATN2, MAX, MB, MBOAT1, MCEE, MCF2L, MCM10, MCM2, MCM3, MCM4, MCM5, MCM6, MCM7, MECOM, MEIS2, MELK, MERTK, METTL4, MEX3B, MFAP3L, MFGE8, MGP, MICAL2, MICB, MIDEAS, MIDN, MINDY1, MISP, MKI67, MKNK2, MME, MMP16, MMS22L, MOCOS, MPST, MRC2, MREG, MSMO1, MT2A, MTERF4, MTFP1, MTFR2, MTHFD1L, MUC1, MVD, MVK, MVP, MXD1, MXD4, MYB, MYBL1, MYBL2, MYH14, MYO18A, MYO1B, MYOF, N4BP3, NAB2, NACC2, NBEA, NBL1, NBPF1, NCAPG, NCAPH, NCKAP5, NCOA2, NCOA7, NCOR2, NDC80, NECAB1, NECTIN4, NEDD4L, NEDD9, NEIL1, NEIL2, NEIL3, NEK2, NEMP1, NEMP2, NES, NEURL1B, NFATC4, NFIX, NFKBIZ, NHERF1, NHSL1, NHSL3, NIPAL1, NKAIN1, NKD2, NMNAT2, NMRK1, NOL6, NOP16, NOS1AP, NOTCH3, NPAS3, NPNT, NPY1R, NR3C1, NR4A1, NRGN, NRIP1, NRM, NT5C2, NT5DC3, NT5E, NTN1, NUAK1, NUAK2, NUF2, NUSAP1, NXPH3, NYNRIN, OAS1, OAS2, OBSCN, OGFOD1, OLFM1, ONECUT2, OPN3, ORAI2, ORAI3, ORC1, ORC6, OSBPL6, OSGIN1, OSR2, OSTF1, OTOF, OTUD6B, OTULINL, OVOL1, OVOL2, P2RX2, P2RY2, P2RY6, PACSIN1, PADI2, PADI3, PAK4, PAK6, PALM3, PAPSS2, PAQR4, PAQR5, PARD3B, PARD6B, PARP10, PARP8, PARP9, PAX9, PBK, PCDH1, PCDH10, PCDHB16, PCED1B, PCLAF, PCNA, PCSK6, PDGFB, PDLIM2, PDZK1, PDZRN3, PEX11A, PFKFB3, PGBD5, PGCKA1, PGLYRP2, PGM2L1, PGM5, PGR, PHF19, PHF21A, PHLDA1, PHLDA2, PHLDB2, PHLDB3, PIF1, PIK3C2B, PIK3IP1, PIK3R3, PIM1, PIM2, PIMREG, PINX1, PIP4K2A, PITPNC1, PITPNM2, PITX1, PKDCC, PKIB, PKMYT1, PKP2, PLAAT3, PLAC1, PLCB4, PLCD1, PLCD3, PLCH1, PLEC, PLEKHA5, PLEKHA6, PLEKHA7, PLEKHF2, PLEKHH1, PLEKHH2, PLEKHM3, PLEKHN1, PLEKHO2, PLIN4, PLIN5, PLK1, PLK2, PLK3, PLK4, PLLP, PLOD2, PLPP2, PLXNA2, PLXNA4, PLXNB3, PMAIP1, PMM2, PMP22, PNO1, PNPLA7, PNRC1, POC1A, POLA2, POLE2, POLR2J2, PPARGC1B, PPFIA4, PPIF, PPL, PPM1E, PPM1H, PPM1J, PPM1K, PPP1R3B, PPP1R9A, PPP2R2C, PPRC1, PPTC7, PRAG1, PRC1, PRDM16, PRDM6, PREX1, PRICKLE2, PRKAG2, PRKCD, PROM2, PRR11, PRR15L, PRR5, PRR5-ARHGAP8, PRRT2, PRSS22, PRSS23, PRSS8, PRX, PSD2, PSD3, PSMC3IP, PSRC1, PSTPIP2, PTCH1, PTGES, PTK2B, PTK6, PTPN13, PTPRE, PTPRJ, PTTG1, PUS10, PXK, PXMP4, RAB11FIP1, RAB11FIP5, RAB26, RAB27B, RAB31, RAB36, RAB37, RAB3A, RAB3D, RAB40B, RACGAP1, RAD51, RAD51AP1, RAD54B, RAD54L, RAI14, RAMP1, RAMP3, RAP1A, RAP1GAP, RAPGEFL1, RAPH1, RARA, RARG, RASA4, RASGEF1B, RASGRP1, RASL11A, RASSF1, RBBP8, RBBP8NL, RBKS, RBL2, RBM14, RBM24, RCL1, REEP1, REL, RELL1, RELT, RERE, RERG, RET, RETREG1, RFC2, RFC4, RFTN1, RFX3, RFX5, RGS10, RGS12, RGS16, RHBDF1, RHOBTB1, RHOD, RHOU, RHOV, RIBC2, RIGI, RILPL2, RIMKLA, RIMS3, RIMS4, RIPK4, RIPOR3, RND3, RNF144B, RNF150, RNF207, RNF26, RNF43, RNFT1, RORC, RPP25, RPS6KA2, RPS6KA5, RPS6KL1, RRM2, RTL5, RUMY2, RUMY4, RUNDC3B, RUSC2, RWDD2A, S100A16, S100A9, S1PR3, SACK1B, SACK1D, SALL2, SALL4, SAMD11, SAMD15, SAMTOR, SBNO2, SCD, SCNN1A, SCNN1B, SCNN1G, SDC2, SDK2, SEC14L2, SEC24D, SECTM1, SELENBP1, SELENOP, SEMA3B, SEMA3C, SEMA3G, SEMA4C, SEMA4D, SEMA7A, SEPTIN5, SERPINA1, SERPINA3, SERPINA5, SERPINB9, SERTAD4, SESN1, SESN3, SFXN2, SFXN3, SFXN5, SGCG, SGK1, SGK3, SGO1, SGO2, SH2B3, SH2D4A, SH3BP5, SH3RF1, SH3TC1, SHB, SHFL, SHISA2, SHISA9, SHROOM2, SIAH2, SIDT1, SIK1, SIN3B, SIX1, SIX4, SIX5, SKA1, SKA3, SKIDA1, SKIL, SKP2, SLC12A2, SLC12A4, SLC12A5, SLC12A6, SLC16A6, SLC16A9, SLC17A5, SLC17A9, SLC19A2, SLC1A3, SLC1A4, SLC22A5, SLC25A24, SLC25A25, SLC25A30, SLC25A42, SLC25A45, SLC26A1, SLC26A2, SLC27A2, SLC2A1, SLC30A1, SLC35F6, SLC37A3, SLC38A12, SLC39A8, SLC3A2, SLC45A4, SLC47A1, SLC4A10, SLC6A14, SLC6A6, SLC6A9, SLC7A1, SLC7A11, SLC7A5, SLC9A1, SLF1, SLIT2, SLITRK6, SLK, SMAD6, SMAD7, SMIM12, SMIM3, SMOC2, SMOX, SMPD1, SMTNL2, SNAI1, SNED1, SNX24, SOCS1, SOCS2, SOCS3, SOS1, SOWAHB, SOWAHC, SOX13, SOX3, SOX9, SP4, SP6, SPAG5, SPART, SPATS2L, SPC24, SPC25, SPDEF, SPDL1, SPDYE6, SPEG, SPIN4, SPIRE2, SPNS2, SPOCD1, SPSB1, SQOR, SRCIN1, SRFBP1, SRGAP1, SRGAP2, SSBP2, SSR3, ST3GAL1, ST3GAL4, ST3GAL5, ST7L, ST8SIA4, STARD4, STC2, STEAP3, STIL, STK24, STMN1, STON1, STRIP2, SULF2, SULT2B1, SUSD3, SUSD4, SVIL, SYBU, SYDE2, SYNE3, SYNGAP1, SYNGR3, SYNJ2, SYNPO, SYNPO2, SYT12, SYT17, SYTL2, SYTL4, SYTL5, TACC1, TACC3, TANC1, TAOK3, TARS1, TASOR2, TBC1D10A, TBC1D31, TBKBP1, TBX2, TBX3, TCAF1, TCAF2, TCEA3, TCF7L1, TCIRG1, TCP11L2, TDRD5, TECPR1, TENT5B, TENT5C, TET1, TET2, TFAP2C, TFF1, TFF3, TFPI, TFPI2, TFRC, TGFA, TGFB2, TGFB3, TGFBR2, TGIF1, TGIF2, TGM2, THBS1, THRB, THSD4, TIAM1, TICRR, TIFA, TIMELESS, TIPARP, TIPIN, TK1, TLCD3A, TLE2, TMED8, TMEM120B, TMEM125, TMEM131L, TMEM150A, TMEM150C, TMEM164, TMEM184A, TMEM229B, TMEM45B, TMEM51, TMEM63C, TMEM64, TMEM97, TMPO, TMPRSS2, TMPRSS3, TMPRSS4, TMT1A, TMTC2, TMTC3, TNFAIP2, TNRC6B, TNS1, TNS2, TNS3, TOB1, TOE1, TOP2A, TP53INP1, TPBG, TPD52L1, TPM1, TPX2, TRAIP, TRAM2, TRANK1, TRERF1, TRIB1, TRIB2, TRIM16, TRIM47, TRIQK, TROAP, TRPS1, TSC22D3, TSKU, TSPAN1, TSPAN9, TSPYL2, TSPYL5, TST, TTC39A, TTC7A, TTC9, TTK, TUBA1A, TUBA1B, TUBA3D, TUBA3E, TUBB, TUBB4B, TUBB6, TUFT1, TXNIP, TYMS, UBALD2, UBE2C, UBE2QL1, UBE2S, UBE2T, UBTD1, UGCG, UGDH, UHRF1, ULK1, UNC119, UNC13D, UNG, UPK3BL1, URB2, USP2, USP31, USP35, UST, UTRN, VASN, VCL, VDR, VEGFA, VGF, VIPR1, VWF, VXN, WDHD1, WDR62, WDR76, WDSUB1, WFS1, WIPF1, WNT2B, WNT7B, WWC1, XBP1, XRCC2, XRCC3, XYLT1, YARS1, YBX2, YPEL2, YPEL3, ZBTB10, ZBTB21, ZBTB46, ZDHHC11, ZDHHC14, ZDHHC22, ZFP36, ZFP36L1, ZFTA, ZFYVE28, ZGRF1, ZNF165, ZNF185, ZNF217, ZNF333, ZNF367, ZNF462, ZNF467, ZNF469, ZNF552, ZNF596, ZNF620, ZNF669, ZNF703, ZNF704, ZNF711, ZNF823, ZSWIM6
Column: supp_056895.116_Supplemental_TableS1-S4.xlsx-Table_S2-Unnamed_0
Caption: Supplemental Material

Genes (273): ABAT, ABCA3, ABHD2, ADCY1, ADCY9, ADGRG6, AFF1, AGR2, AHNAK, AKAP1, AMFR, AMIGO2, ANK3, ANKRD50, ANLN, ANXA9, AP1B1, ARMCX3, ARMCX6, ATAD2, ATP11A, AURKA, B4GALT1, BCAS3, BCL9L, BMP7, BOP1, BRIP1, C6orf141, CA12, CABLES2, CALCR, CALM1, CBFA2T3, CCDC85C, CCDC88C, CCNB1, CCND1, CCZ1B, CD24, CD44, CD47, CDH3, CDV3, CELSR2, CENPF, CHD9, CHSY1, CIT, CKMT1A, CKMT1B, CLDN4, COL12A1, COL18A1, CRABP2, CSK, CTSD, CXXC5, CYP1A1, CYP1B1, DHCR7, DHFR, DKK1, DLG5, DOP1B, ECE1, EEIG1, EFEMP1, EIF3C, ELF1, ELF3, ELOVL2, EPB41L1, EPHA4, ERBB2, ERBB3, ESPL1, ESR1, EZR, FADS1, FANCI, FDFT1, FDPS, FKBP4, FLNB, FOSL2, FOXK1, GPER1, GPHRB, GREB1, GRHL2, GTF2H2, H2AX, H2BC21, HIF1A, HIPK2, HMGB2, HMGCR, HSPA1A, HSPA5, HSPA8, HSPB1, HSPB8, HSPH1, ICOSLG, ID2, IGF1R, IGFBP4, INSIG1, IQGAP3, IRF2BPL, IRS1, ITGB4, JAK1, JARID2, JUP, KAZN, KCNK5, KCNK6, KIF20A, KIF21A, KIF23, KITLG, KLF10, KPNA2, KRT80, KYNU, L1CAM, LAMA5, LDLR, LMNB1, LONRF2, LRBA, MACF1, MANEAL, MARCKSL1, MATN2, MCF2L, MCM2, MCM3, MCM4, MCM5, MCM6, MCM7, METRNL, MIDEAS, MYBL1, MYBL2, MYH9, MYO1B, MYOF, NAB2, NBPF1, NBPF15, NCAPD2, NCOR2, NET1, NHERF1, NOMO3, NOTCH3, NPIPB3, NPNT, NPY1R, NRIP1, NUSAP1, OLFM1, P2RY2, PARD6B, PCSK6, PDZK1, PFDN4, PFKFB3, PGR, PIK3R1, PIK3R3, PITPNC1, PITPNM2, PLEC, PLEKHA7, PLK1, PLK2, PMP22, POLR2J2, POLR2J3, PPL, PREX1, PRKCD, PRR11, RAB31, RAB3D, RACGAP1, RAPGEFL1, RARA, RBL2, RERE, RET, RNF213, RRM2, SCD, SDC4, SDK2, SEMA3C, SEMA3F, SEMA4C, SFXN2, SH3BP5, SIAH2, SLC19A2, SLC22A5, SLC25A24, SLC2A1, SLC38A2, SLC3A2, SLC6A6, SLC7A5, SLK, SMC4, SOCS3, SOS1, SPAG5, SPDEF, SQLE, STC2, STMN1, SVIL, SYNJ2, SYT12, SYTL2, SYTL5, TASOR2, TBKBP1, TBX2, TET2, TFAP2C, TFF1, TFRC, THBS1, THSD4, TIMELESS, TIPARP, TK1, TMEM164, TMEM64, TMPRSS2, TOB1, TONSL, TOP2A, TPBG, TPD52L1, TPM1, TPX2, TRIM16, TRPS1, TSKU, TSPYL5, TUBA1B, TUBB, TUBB4B, TXNIP, UBE2C, UNG, UPK3BL1, USP31, VASN, VCL, WWC1, XBP1, YPEL2, ZFHX3, ZMIZ1, ZNF185, ZNF217, ZNG1F
Column: supp_056895.116_Supplemental_TableS1-S4.xlsx-Table_S4-Unnamed_0
Caption: Supplemental Material

Paper: PMC5029456
